Paper: PMC6442994
Source: Rummagene, which extracts columns of genes from supplementary tables. Genes are given as human symbols even where the study used another organism, and not in the table's order.

Column: oncotarget-10-1760.nxml--Unnamed_2
Caption: at these replicated SNP pairs and overall ORs and p values were reported. Table **2**  Signals from interaction analysis in genotyped discovery data, replication data sets and joint analysisGENE2RAD51BESR1RETPVT1RNF43CYP19A1RUVBL1TSPAN8P2RX7
Genes (9): BABAM2 CALCR CD109 FHIT LOXL2 PTPRU RGL1 SYNE1 THADA

Column: oncotarget-10-1760.nxml--Unnamed_5
Genes (8): CYP19A1 ESR1 P2RX7 RAD51B RET RNF43 RUVBL1 TSPAN8
